Paper: PMC11274677
Source: Rummagene, which extracts columns of genes from supplementary tables. Genes are given as human symbols even where the study used another organism, and not in the table's order.

Column: cells-13-01190.nxml-Table_1-Gene
Genes (7): FAN1, APOL1, PKHD1, COL4A5, IFT140, SLC12A3, GLA
